Gene lists read by software from the paper's tables and supplementary files (Rummagene). Names were converted to human gene symbols, whatever the organism studied; row order is not kept.

Genes (784): AACS, ABCD2, ABCF1, ABCF3, ABHD5, ABHD6, ACACA, ACADM, ACADS, ACAP2, ACAT1, ACBD3, ACKR3, ACLY, ACOT7, ACOT8, ACOX1, ACSF2, ACSL1, ACSL3, ACSL4, ACSL5, ACTL9, ACTN1, ACTN4, ADAR, ADD1, ADK, ADRM1, AEBP1, AFAP1, AGO2, AGPS, AHCY, AIFM1, AIMP2, AIP, AKT1, ALCAM, ALDH2, ALDH5A1, ALDOA, ALDOC, AMBP, AMPD2, ANXA1, ANXA2, ANXA4, ANXA5, ANXA6, ANXA8, AP1B1, AP1M1, AP2A2, AP2B1, AP2M1, AP2S1, AP3M1, APEH, APEX1, APMAP, APOB, APOD, ARAF, ARCN1, ARF4, ARF5, ARF6, ARFGEF1, ARL1, ARL2, ARL3, ARL6IP5, ARL8B, ARPC2, ASAH1, ASAP1, ASCC3, ASNS, ATG3, ATG5, ATG7, ATP5ME, ATP5MG, ATP5MK, ATP5PD, ATP5PO, ATP6AP2, ATP7A, ATRN, ATXN10, AURKA, BABAM2, BAG5, BAG6, BANF1, BAX, BCAT2, BECN1, BIN1, BLMH, BOP1, BPNT1, BPNT2, BROX, BSN, BTAF1, BUD31, BZW1, BZW2, C6orf58, CALR, CALU, CAND1, CAP1, CAPG, CAPZB, CARM1, CASP3, CASQ2, CAVIN1, CAVIN2, CAVIN4, CBR1, CCN2, CCS, CD276, CD44, CD63, CD82, CD9, CDC37, CDC42, CDC42BPA, CDC42BPB, CDC42EP1, CDIPT, CDK1, CDK17, CDK2, CDK4, CDK5, CDK7, CDK9, CELF1, CENPU, CHD5, CHD6, CHD8, CHP1, CIAO1, CLIC1, CLIC4, CLIP2, CLPB, CLPX, CNDP2, CNOT9, COG6, COG7, COMT, COPB1, COPB2, COPG1, COPG2, COPS4, COPS8, COQ9, COX5A, COX5B, CPSF7, CPT1A, CPT2, CRK, CRKL, CRYAB, CSAD, CSDE1, CSK, CSN2, CSN3, CSRP1, CSTF1, CTBP1, CTBP2, CUL3, CUL5, CYB5A, DAB2, DAD1, DCAF8, DCAKD, DCPS, DCTN1, DCTN2, DCTN4, DDB1, DDOST, DDX1, DDX21, DDX4, DDX46, DHFR, DHX30, DKC1, DLD, DLG1, DNA2, DNM1L, DNM2, DNMT1, DPP3, DPP7, DPYD, DYM, ECE1, ECI2, EDC4, EEF1A1, EEF1D, EEF1G, EEF2, EHD1, EHD2, EHD3, EIF3A, EIF3B, EIF3C, EIF3D, EIF3E, EIF3G, EIF3H, EIF3I, EIF3J, ELOB, ELOC, ELP1, ELP2, EMB, EMC2, EMC3, ENPP3, EPDR1, EPHA3, ERAP1, ERMP1, ERO1A, ERP29, ESYT1, ETFA, ETFB, EXOC2, EXOC3, EXOC4, EXOC5, EXOC7, EXOC8, FADS3, FAF1, FAF2, FARP1, FAS, FBXO6, FDPS, FEN1, FHL1, FHL2, FIS1, FKBP4, FKBP8, FKBP9, FLNC, FLOT1, FLOT2, FMR1, FN1, FNTA, FNTB, FRMD8, FSCN1, FUBP1, FXR1, G6PD, GAK, GALE, GAR1, GATD3, GBP2, GCC2, GFM1, GFPT1, GIPC1, GIT1, GLRX3, GMPPA, GNA11, GNA13, GNAI1, GNAI2, GNAI3, GNAQ, GNE, GNL1, GNL3, GPC1, GPD2, GPHN, GPNMB, GREM1, GRN, GRWD1, GSK3A, GSK3B, GSTM5, GSTO1, GSTP1, GSTZ1, GSX1, GTF2I, GTPBP4, GYS1, H1-0, H2AZ1, HADHA, HADHB, HAT1, HAUS1, HAUS8, HBS1L, HDAC1, HDGF, HERC4, HEXA, HGH1, HGS, HIBCH, HK1, HK2, HMGB1, HNRNPC, HNRNPD, HNRNPF, HNRNPK, HNRNPM, HPRT1, HSD17B10, HSDL1, HSDL2, HSPA5, HSPA9, HSPB1, HSPB6, HTRA1, HTT, HUWE1, HYOU1, IDE, IDH3A, IDH3B, IFT22, IGF1R, IKBIP, IL3RA, ILF2, ILF3, ILK, ILKAP, INPPL1, INTS11, IST1, ISY1, ITM2C, ITPR1, ITPR3, IVD, JMJD6, KHSRP, KIF15, KIF1B, KIF2A, KIF2C, KIF3C, KIF5B, KIFAP3, KIFBP, KIFC1, KLC1, KPNB1, KYNU, L1CAM, LAMB2, LAMP1, LAMP2, LARP7, LDHA, LDHB, LDLR, LETM1, LMAN1, LMNA, LMNB1, LPP, LRP3, LTV1, LUM, LYAR, MACF1, MADD, MAEA, MAGT1, MAP2, MARK2, MAT2B, MBNL2, MCAT, MCM6, MCMBP, MED23, MED4, MET, MFGE8, MGMT, MIF, MLEC, MLST8, MMP2, MOB1A, MOGS, MPI, MRC2, MSH2, MSMO1, MT-CO2, MTA1, MTDH, MTOR, MVP, MXRA8, MYG1, MYH10, MYH4, MYH8, MYH9, MYL6, MYO1B, MYO1C, MYO1D, MYO1E, MYO5A, MYO9B, NAA25, NAGK, NAMPT, NASP, NCAM1, NCBP1, NCDN, NCEH1, NCLN, NDRG1, NDRG3, NEDD4, NEK7, NF1, NFS1, NMT1, NONO, NOP58, NPLOC4, NPM1, NPTN, NQO1, NR3C1, NRDC, NRP2, NSDHL, NSF, NTMT1, NUBP2, NUCB1, NUCB2, NUDC, NUDT4, NUDT9, NUP54, NUP62, NUP85, NUP93, NUP98, NXF1, OAT, OGA, OGFR, OGT, OLA1, OPA1, OPLAH, OSGEP, OTUB1, P3H1, P3H4, P4HA1, P4HB, PA2G4, PABPC1, PAF1, PAFAH1B1, PAK2, PANK4, PARP1, PARVA, PATL1, PCCA, PCCB, PCNA, PDCD4, PDE12, PDE3A, PDIA3, PDIA4, PDIA6, PDS5A, PDS5B, PEF1, PELO, PELP1, PEX19, PFDN2, PGAM1, PGK1, PGM1, PGS1, PHB1, PHB2, PHGDH, PI4KA, PIGS, PIR, PLCB3, PLCG1, PLD3, PLEC, PLK1, PLOD1, PLOD2, PLOD3, PMPCB, PNO1, PPIA, PPID, PPM1A, PPM1F, PPM1G, PPME1, PPP1CA, PPP1CB, PPP1R12A, PPP1R3A, PPP4C, PPP4R1, PPP5C, PRDX1, PRDX2, PRDX3, PRDX4, PREB, PRKRA, PRMT1, PRPF19, PRPS1, PRPS2, PRRC1, PSMD1, PSMD2, PSMD9, PSME1, PSME2, PSPC1, PTBP1, PTBP3, PTGFRN, PTK2, PTMA, PTPRF, PUF60, PURA, PURB, PYCR2, PYGB, PYGL, QKI, RAB10, RAB14, RAB18, RAB1A, RAB1B, RAB21, RAB2A, RAB31, RAB35, RAB5A, RAB6A, RAB7A, RAB8A, RAB8B, RAC1, RAD50, RAF1, RASA1, RBBP7, RBM34, RCN2, REEP5, RER1, RFC2, RGS11, RHEB, RHOA, RIC8A, RIN1, RIPK3, RNF40, ROCK1, ROCK2, RPL14, RPN1, RPN2, RRAS, RTCB, RTN3, RTN4, S100A6, SACM1L, SAE1, SAR1B, SBNO1, SCAF8, SCFD1, SCPEP1, SCRIB, SCYL1, SDC2, SDC4, SDHA, SDHB, SEC13, SERPINB2, SET, SF3A2, SF3B4, SFXN3, SGPL1, SGTA, SHOC2, SKIC8, SKP1, SLC30A1, SLC30A7, SLC44A1, SLIT2, SLK, SMC1A, SMC3, SMG9, SMU1, SMYD2, SND1, SNF8, SNX1, SNX27, SNX3, SNX5, SORBS3, SPAG1, SPC25, SPG21, SRP54, SRPRB, SRSF2, SRSF5, SRSF6, SSRP1, SSU72, STAM2, STAT3, STIM1, STIP1, STK10, STK24, STK3, STRAP, STRN, STX12, STX4, SUMO1, SUPV3L1, TAOK1, TAOK3, TCEA1, TECR, TES, TFRC, THOC6, THOP1, THY1, TIMM44, TIMP2, TKT, TMCO1, TMED2, TMED7, TMED9, TMX2, TOMM34, TOP2A, TOR1A, TOR3A, TPBG, TPM3, TPM4, TPP1, TPP2, TPR, TPT1, TRAP1, TRIM28, TRIP12, TSFM, TSNAX, TUFM, TWF1, TXNL1, TXNRD1, TYRP1, UBA1, UBA3, UBA5, UBE2N, UBE2Z, UBE4A, UBL4A, UBR4, UBR5, UBTD1, UBXN1, UBXN4, UCK2, UFD1, UFL1, UGDH, UQCRC1, UQCRC2, USO1, UXS1, VAC14, VAMP7, VAPA, VAT1, VCAM1, VCL, VDAC1, VDAC2, VIPAS39, VPS25, VPS29, VPS45, VPS4A, VPS52, VWA5A, WASHC1, WASL, WDR1, WDR18, WDR44, WDR5, WDR7, WNK1, XAB2, XDH, XPO1, YIF1B, YKT6, ZNG1A, ZW10
Column: ao3c01944_si_002.xlsx-Table_S1A_Unsorted_Data-Unnamed_2
Caption: ao3c01944_si_002.xlsx

Genes (76): ABCD2, ABHD5, ACLY, ACOT7, ACOX1, ACSL3, ACSL5, AIFM1, AIP, AKT1, ANXA2, APOB, ARL6IP5, ARPC2, ATXN10, BABAM2, CALR, CDK1, CLIC1, CLIC4, COPG2, COPS4, CPT2, DNM1L, EIF3C, EMC2, EMC3, FHL1, FKBP9, FXR1, GBP2, GMPPA, GSK3A, HAT1, HGS, HTRA1, LDHA, LMNA, LUM, MCM6, NAMPT, NDRG1, NEK7, NPTN, NUP62, OTUB1, P3H1, P3H4, P4HA1, PAFAH1B1, PAK2, PARVA, PDIA3, PDIA6, PELO, PGAM1, PPP1CA, PPP1CB, PPP4R1, PRDX4, PSMD2, RBBP7, RPN2, RTCB, SAE1, SCFD1, SHOC2, SND1, STK10, TES, TRIM28, TUFM, UGDH, VDAC2, WDR5, XAB2
Column: ao3c01944_si_002.xlsx-Table_S1B_136_Hits-Unnamed_2
Caption: ao3c01944_si_002.xlsx

Genes (9): AKT1, COPG2, COPS4, FKBP9, FXR1, NPTN, PDIA3, PDIA6, UGDH
Column: ao3c01944_si_002.xlsx-Table_S1C_Final_14_hits-Unnamed_2; ao3c01944.nxml--gene_name
Caption: ao3c01944_si_002.xlsx

Paper: PMC10552495
